Paper: PMC8620440
Gene lists read by software from the paper's tables and supplementary files (Rummagene). Names were converted to human gene symbols, whatever the organism studied; row order is not kept.

Column: viruses-13-02286.nxml--Cytokine
Caption: samples from cases 12 and 13 were examined in a 35-well cytokine multiplex assay (**Table 2**)  Cytokine levels in the cerebrospinal fluidIL-1AIL-1RAIL-1bIL-2IL-2RIL-3IL-4IL-5IL-6IL-7IL-8IL-9IL-10IL-12IL-13IL-15IL-17AIL-17FIL-22
Genes (14): IL2 IL22 IL17F IL15 IL4 IL1A IL3 IL7 IL5 IL17A IL10 IL6 IL13 IL9
